Paper: PMC13631943
Source: Rummagene, which extracts columns of genes from supplementary tables. Genes are given as human symbols even where the study used another organism, and not in the table's order.

Column: v1.xml-Table_2-Gene
Genes (10): JAK1, TP53, SRC, IL6, SIRT1, TLR4, CAT, STAT3, BCL2, SOD1
